Paper: PMC6777826
Source: Rummagene, which extracts columns of genes from supplementary tables. Genes are given as human symbols even where the study used another organism, and not in the table's order.

Column: pone.0223371.s003.xlsx-S1_Table-Unnamed_3
Caption: < 0.0001 (3.31 × 10−6 < P < 9.94 × 10−5) as shown in **S1 Table**  Association results of screening, replication, and combined studies for the 42 SNVs with P < 0.0001 in the screening study.(XLSX)  Click here for additional data file
Genes (10): SLC35D2, TSHZ2, SLC25A48, VAMP1, DAGLA, CACNA1H, HABP4, CCSER1, GRIN2B, TSNARE1
